Source: Rummagene, which extracts columns of genes from supplementary tables. Genes are given as human symbols even where the study used another organism, and not in the table's order.

Genes (17): CREBBP DPF2 EP300 HDAC1 HDAC2 HDAC3 HDAC8 KAT2A KAT2B KAT5 KAT8 MLLT3 SIRT1 SIRT2 SIRT3 TAF1 YEATS2
Column: 40246_2026_1018_MOESM4_ESM.docx-0-Gene_Symbol

Paper: PMC13693145
